Gene lists read by software from the paper's tables and supplementary files (Rummagene). Names were converted to human gene symbols, whatever the organism studied; row order is not kept.

Genes (28): BDNF, BMP2, CYP1A1, CYP1A2, CYP26B1, CYP2C19, CYP2C8, CYP2C9, CYP2J2, CYP2U1, CYP39A1, CYP4F11, CYP4F2, CYP4F3, CYP4Z1, CYP7B1, DHRS9, ESR1, HDAC7, HSD17B12, HSD17B3, IGF1, IGFBP2, IGFBP3, IGFBP7, RXRA, SAT2, XRN2
Column: pone.0222533.s006.xlsx-S6_Table-Unnamed_7
Caption: be the gene with the most number of significant variants (a total of 40) (**S6 Table**)  List of SNPs from upper half (n = 21) and lower half (n = 21) case-control association test under p-value < 0.05.(XLSX)  Click here for additional data file

Genes (24): CYP11B2, CYP20A1, CYP26B1, CYP2C19, CYP2C9, CYP2J2, CYP4F11, CYP4F2, CYP4V2, CYP8B1, DHRS9, ESR1, ESR2, HDAC7, HSD17B12, HSD17B2, HSD17B3, IGF1, IGFBP2, IGFBP3, IGFBP7, RARG, SRD5A1, VDR
Column: pone.0222533.s007.xlsx-S7_Table-Unnamed_7
Caption: the top and bottom quartiles of subjects and found 127 variants that were significant (**S7 Table**)  List of SNPs from extreme phenotypes (n = 10 on each) case-control association test under p-value < 0.05.(XLSX)  Click here for additional data file

Genes (6): CYP19A1, CYP26B1, CYP4V2, DHRS9, RXRG, SRD5A1
Column: pone.0222533.s012.xlsx-S12_Table-S12_Table_Single_attribute_values_in_entropy-based_measures_for_information_gain_and_interaction_depicted_in_Fig_2
Caption: description of values in entropy-based measures for information gain (IG) and interaction (I), see **S12**  Single attribute values in entropy-based measures for information gain and interaction depicted in Fig 2.(XLSX)  Click here for additional data file

Genes (9): CYP4F2, DHRS9, ESR1, HSD17B12, IGFBP2, IGFBP3, IGFBP7, RARG, VDR
Column: pone.0222533.s008.xlsx-S8_Table-Unnamed_7
Caption: 2 quartiles showed 53 variants that were more stringently associated with response to dutasteride (**S8 Table**)  List of SNPs from extreme phenotypes (n = 10 on each) case-control Fisher's exact test under p-value <0.05.(XLSX)  Click here for additional data file

Genes (5): CYP19A1, CYP26B1, CYP4V2, RXRG, SRD5A1
Column: pone.0222533.s013.xlsx-S13_Table-S13_Table_Pairwise_attribute_values_in_entropy-based_measures_for_information_gain_and_interaction_depicted_in_Fig_2
Caption: values in entropy-based measures for information gain (IG) and interaction (I), see S12 and **S13**  Pairwise attribute values in entropy-based measures for information gain and interaction depicted in Fig 2.(XLSX)  Click here for additional data file

Genes (5): CYP19A1, CYP26B1, DHRS9, RXRG, SRD5A1
Column: pone.0222533.s013.xlsx-S13_Table-Unnamed_1

Genes (42): AR, BDNF, BMP2, CCND1, CYP11A1, CYP11B1, CYP11B2, CYP17A1, CYP19A1, CYP1A1, CYP1A2, CYP1B1, CYP20A1, CYP21A2, CYP24A1, CYP26A1, CYP26B1, CYP26C1, CYP27A1, CYP27B1, CYP27C1, CYP2B6, CYP46A1, DKK1, EDA2R, ESR1, GHSR, H3C1, HDAC1, HDAC2, HDAC3, HDAC4, HDAC5, HDAC8, HSD17B1, INS, PPARD, RARA, SRD5A1, SRD5A2, VDR, VEGFA
Column: pone.0222533.s001.xlsx-S1Table-S1_Table_List_of_the_target_genes
Caption: genetic studies including genome-wide association study and genes related to the steroid hormone biosynthesis (**S1 Table**)  List of the target genes.(XLSX)  Click here for additional data file

Genes (37): BMP7, CCNA1, CYP11B1, CYP2A13, CYP2A6, CYP2A7, CYP2B6, CYP2C18, CYP2C19, CYP2C8, CYP2C9, CYP2D6, CYP2D7, CYP2E1, CYP2F1, CYP2J2, CYP2R1, CYP2S1, CYP2U1, CYP2W1, CYP39A1, CYP3A4, CYP4A11, ESR2, H3C2, HDAC10, HDAC11, HDAC2, HDAC6, HDAC7, HDAC9, HSD17B2, IGF1, RARB, SIRT1, SRD5A2, VEGFB
Column: pone.0222533.s001.xlsx-S1Table-Unnamed_1
Caption: genetic studies including genome-wide association study and genes related to the steroid hormone biosynthesis (**S1 Table**)  List of the target genes.(XLSX)  Click here for additional data file

Genes (33): CCNA2, CYP11B2, CYP2C18, CYP3A43, CYP3A5, CYP3A7, CYP46A1, CYP4A11, CYP4A22, CYP4B1, CYP4F11, CYP4F12, CYP4F2, CYP4F22, CYP4F3, CYP4F8, CYP4V2, CYP4X1, CYP4Z1, CYP51A1, CYP7A1, H3C3, HDAC3, HSD17B3, IGF2, RARG, SIRT2, SIRT3, SIRT4, SIRT5, SIRT6, SIRT7, VEGFC
Column: pone.0222533.s001.xlsx-S1Table-Unnamed_2
Caption: genetic studies including genome-wide association study and genes related to the steroid hormone biosynthesis (**S1 Table**)  List of the target genes.(XLSX)  Click here for additional data file

Genes (31): CYP17A1, CYP2C19, CYP4B1, CYP7B1, CYP8B1, EDA2R, ESR1, ESR2, GHSR, H3C1, H3C2, H3C3, H3C4, H3C6, H3C7, HDAC8, HSD17B1, HSD17B2, HSD17B3, HSD17B4, HSD17B6, HSD17B7, HSD17B8, IGF1, IGF2, IGFBP1, INS, RXRA, VEGFA, VEGFB, VEGFC
Column: pone.0222533.s001.xlsx-S1Table-Unnamed_3
Caption: genetic studies including genome-wide association study and genes related to the steroid hormone biosynthesis (**S1 Table**)  List of the target genes.(XLSX)  Click here for additional data file

Genes (29): AKR1C2, CYP19A1, CYP2C8, CYP4F11, DHRS9, H3C10, H3C11, H3C12, H3C14, H3C15, H3C6, H3C8, HDAC4, HSD17B10, HSD17B11, HSD17B12, HSD17B13, HSD17B14, HSD17B6, HSD3B1, HSD3B2, IGFBP1, IGFBP2, IGFBP3, IGFBP4, IGFBP5, RDH16, RDH5, RXRB
Column: pone.0222533.s001.xlsx-S1Table-Unnamed_4
Caption: genetic studies including genome-wide association study and genes related to the steroid hormone biosynthesis (**S1 Table**)  List of the target genes.(XLSX)  Click here for additional data file

Genes (31): BDNF, BMP2, BMP7, CCNA1, CCNA2, CCND1, CREM, CYP1A1, CYP2C9, CYP4F12, DKK1, H3-3A, H3-3B, H3-4, H3C13, H3C7, HDAC5, HSD17B7, IGFBP3, IGFBP6, IGFBP7, NR2F2, PPARD, RARA, RARB, RARG, RXRA, RXRB, RXRG, SHBG, VDR
Column: pone.0222533.s001.xlsx-S1Table-Unnamed_5
Caption: genetic studies including genome-wide association study and genes related to the steroid hormone biosynthesis (**S1 Table**)  List of the target genes.(XLSX)  Click here for additional data file

Genes (7): CYP1A2, CYP2D6, CYP4F2, H3C8, HDAC6, HSD17B8, IGFBP4
Column: pone.0222533.s001.xlsx-S1Table-Unnamed_6
Caption: genetic studies including genome-wide association study and genes related to the steroid hormone biosynthesis (**S1 Table**)  List of the target genes.(XLSX)  Click here for additional data file

Genes (7): CYP1B1, CYP2D7, CYP4F22, H3C10, HDAC7, HSD17B10, IGFBP5
Column: pone.0222533.s001.xlsx-S1Table-Unnamed_7
Caption: genetic studies including genome-wide association study and genes related to the steroid hormone biosynthesis (**S1 Table**)  List of the target genes.(XLSX)  Click here for additional data file

Genes (6): CYP20A1, CYP2E1, H3C11, HDAC9, HSD17B11, IGFBP6
Column: pone.0222533.s001.xlsx-S1Table-Unnamed_8
Caption: genetic studies including genome-wide association study and genes related to the steroid hormone biosynthesis (**S1 Table**)  List of the target genes.(XLSX)  Click here for additional data file

Genes (7): CYP21A2, CYP2F1, CYP4F3, H3C12, HDAC10, HSD17B12, IGFBP7
Column: pone.0222533.s001.xlsx-S1Table-Unnamed_9
Caption: genetic studies including genome-wide association study and genes related to the steroid hormone biosynthesis (**S1 Table**)  List of the target genes.(XLSX)  Click here for additional data file

Genes (6): CYP24A1, CYP2J2, CYP4F8, H3C15, HDAC11, HSD17B13
Column: pone.0222533.s001.xlsx-S1Table-Unnamed_10
Caption: genetic studies including genome-wide association study and genes related to the steroid hormone biosynthesis (**S1 Table**)  List of the target genes.(XLSX)  Click here for additional data file

Genes (6): CYP26A1, CYP2R1, CYP4V2, H3C14, HSD17B14, SIRT1
Column: pone.0222533.s001.xlsx-S1Table-Unnamed_11
Caption: genetic studies including genome-wide association study and genes related to the steroid hormone biosynthesis (**S1 Table**)  List of the target genes.(XLSX)  Click here for additional data file

Genes (6): CYP26B1, CYP2S1, CYP4X1, H3C13, HSD3B1, SIRT2
Column: pone.0222533.s001.xlsx-S1Table-Unnamed_12
Caption: genetic studies including genome-wide association study and genes related to the steroid hormone biosynthesis (**S1 Table**)  List of the target genes.(XLSX)  Click here for additional data file

Genes (6): CYP26C1, CYP2U1, CYP4Z1, H3-4, HSD3B2, SIRT3
Column: pone.0222533.s001.xlsx-S1Table-Unnamed_13
Caption: genetic studies including genome-wide association study and genes related to the steroid hormone biosynthesis (**S1 Table**)  List of the target genes.(XLSX)  Click here for additional data file

Genes (5): AKR1C2, CYP27A1, CYP2W1, H3-3A, SIRT4
Column: pone.0222533.s001.xlsx-S1Table-Unnamed_14
Caption: genetic studies including genome-wide association study and genes related to the steroid hormone biosynthesis (**S1 Table**)  List of the target genes.(XLSX)  Click here for additional data file

Genes (6): CYP27B1, CYP39A1, CYP51A1, H3-3B, SHBG, SIRT5
Column: pone.0222533.s001.xlsx-S1Table-Unnamed_15
Caption: genetic studies including genome-wide association study and genes related to the steroid hormone biosynthesis (**S1 Table**)  List of the target genes.(XLSX)  Click here for additional data file

Genes (5): CYP27C1, CYP3A4, CYP7A1, DHRS9, SIRT6
Column: pone.0222533.s001.xlsx-S1Table-Unnamed_16
Caption: genetic studies including genome-wide association study and genes related to the steroid hormone biosynthesis (**S1 Table**)  List of the target genes.(XLSX)  Click here for additional data file

Genes (5): CYP2A13, CYP3A43, CYP7B1, RDH5, SIRT7
Column: pone.0222533.s001.xlsx-S1Table-Unnamed_17
Caption: genetic studies including genome-wide association study and genes related to the steroid hormone biosynthesis (**S1 Table**)  List of the target genes.(XLSX)  Click here for additional data file

Paper: PMC6746394
